Gene lists read by software from the paper's tables and supplementary files (Rummagene). Names were converted to human gene symbols, whatever the organism studied; row order is not kept.

Genes (6): MMP9, SERPINE1, PTGS2, THBS1, IL6, S100A8
Column: v1.xml-Table_1-Gene_Name

Paper: PMC13603458
